Paper: PMC11640337
Gene lists read by software from the paper's tables and supplementary files (Rummagene). Names were converted to human gene symbols, whatever the organism studied; row order is not kept.

Column: cells-13-01935.nxml-Table_2-RBP
Genes (9): SRSF1, CCDC137, PIWIL4, RBM43, SORBS2, SUPT5H, RPS7, RPS5, RBM39
